Gene lists read by software from the paper's tables and supplementary files (Rummagene). Names were converted to human gene symbols, whatever the organism studied; row order is not kept.

Genes (325): AASS ABCB6 ABCD1 ABCF3 ACTR3B ADD2 ADH1C ADPRH ADRM1 AKR1C3 ALG2 AP1G2 APOC1 ARAF ARHGEF12 ARHGEF15 ATAD3A ATP5IF1 ATP8A1 ATP8A2 ATXN10 ATXN3 BAIAP2 BCS1L BKGD BLOC1S3 BZW2 C11orf96 C6 CALCRL CARMIL1 CBX1 CCDC83 CCNY CD2AP CD82 CDC50A CHMP1A CHST14 CLDN18 CLEC3B CNOT2 COL4A4 COL6A5 COMMD7 COQ5 COX7A2L CRAT CTNNA2 CTNNBL1 CTPS1 CUTC CWC15 CYBC1 CYRIA DARS2 DBT DCPH1 DCTD DDX39A DDX60 DHRS2 DMD DNAAF1 DNAJC7 DNASE1L3 DNM3 DOCK4 DPF2 DTD1 DTX3 DYNLT1 ECPAS EGFL7 ELF1 ENSA EOGT EPCAM ERC1 EXOC7 EXOSC4 FAM114A1 FBLIM1 FBXO7 FCHO2 FKBP8 FMO5 FN3KRP FNBP1 FXR2 FYTTD1 GAL3ST4 GALE GATAD2B GDF10 GFM1 GGA2 GIMAP7 GJA5 GLRX5 GNB2 GNB4 GPHN GPN1 GYPA GZMK HABP2 HAT1 HBG2 HDDC2 HMGCL HMGN2 HTATIP2 ICAM2 IFI35 IK IKBKB INPP5D ITGA8 ITPA ITPR1 ITPR2 KCNAB2 KCNIP3 LARP1 LGI4 LUC7L MAP2 MAP7D1 MAPK1IP1L MARCKSL1 MBD2 MCM3 MEMO1 MEST MFN2 MMGT1 MPDU1 MRE11 MRPL22 MRPS23 MRPS34 MTX1 MYO5A NAE1 NAPG NCALD NCKAP1L NDUFAB1 NDUFB5 NDUFB7 NDUFS8 NEGR1 NFIB NKX2-1 NLN NOP58 NPEPL1 NQO2 NRP1 NSDHL NT5DC1 NUCB2 NUP43 NXF1 OBSCN OPTN ORM2 ORMDL3 OSBP OSGEP P2RX4 PAK4 PALMD PARP14 PARP9 PCIF1 PCM1 PCNP PCYT1A PDE12 PDHX PDPR PDS5A PDS5B PDXP PEX5 PFDN5 PHYHD1 PIGS PITPNB PKN2 PKP3 PLAT PLCB3 PLLP PNKP PNPT1 PON1 PPID PPIL1 PPP1CC PPP1R12C PQBP1 PRG4 PRKACB PRKCA PRPH PSMD4 PTBP3 PTK2 PTPN13 PTPRA PTX3 PYCR3 RAB31 RAB39A RAB3D RAB4A RANBP10 RANBP3 RAP1B RAP2C RASSF2 RBBP7 RBM10 RBM47 RCSD1 REEP3 RETREG3 RGN RHAG RHOC RIDA RIPOR1 RNASE4 RNASEH2B RPS6KA4 RRAD RRAGA RSRC2 RTKN2 RUFY4 RUSF1 SCN7A SCYL2 SDC1 SDC4 SEC22A SEPTIN6 SERPINA5 SERPINA6 SERPINF2 SETD3 SGCB SGCG SH3BGRL2 SH3BP1 SHANK3 SLAIN2 SLC30A9 SLC35F6 SLC44A1 SLTM SMAP1 SMARCA2 SMARCD2 SMCHD1 SNRPC SNX8 SP100 SPART SPNS1 SPP2 SRP54 STAG2 STAT5B STBD1 STK10 STX5 SULT2B1 SUPT5H SUPT6H SVIL SYNE2 TAF15 TAF4B TAPBPL TBC1D24 TBC1D9B TCEA1 TCEAL9 TLR3 TMEM14C TMEM245 TMEM41B TMOD1 TNFSF13 TNPO3 TOMM40 TOR1A TP53RK TRAF3IP3 TRMT112 TSFM TSLIG3B TUBB1 UAP1L1 UBA5 UBAP1L UBE2O UBE3A UNC13B UQCRFS1 VAMP5 VAV1 VBP1 VKORC1L1 VPS11 VPS13D VPS28 WDFY4 WIPF1 XPNPEP1 YIF1A
Column: jciinsight-7-156115-s056.xlsx-Sheet1-Unnamed_2
Caption: Supplemental data set 3

Genes (192): A2M A2ML1 ADAM10 AEBP1 AGRN AGT AMBP ANGPTL2 ANXA1 ANXA11 ANXA2 ANXA3 ANXA4 ANXA5 ANXA6 ANXA7 ASPN BGN C1QC CD109 CILP CLEC3B COL10A1 COL12A1 COL14A1 COL15A1 COL18A1 COL1A1 COL1A2 COL21A1 COL3A1 COL4A1 COL4A2 COL5A1 COL5A2 COL5A3 COL6A1 COL6A2 COL6A3 COL6A6 COL7A1 COL8A1 COLEC12 CSPG4 CST3 CST6 CSTA CSTB CTHRC1 CTSA CTSB CTSC CTSD CTSG CTSH CTSS CTSZ DCN DMBT1 DPT ECM1 EFEMP1 EFEMP2 ELN EMILIN1 EMILIN2 F12 F13A1 F2 F9 FBLN2 FBLN5 FBN1 FCN3 FGA FGB FGG FMOD FN1 GPC1 HCFC1 HMCN1 HPX HRG HSPG2 HTRA1 HTRA2 IL16 ITIH1 ITIH2 ITIH3 ITIH4 KNG1 LAMA3 LAMA4 LAMA5 LAMB1 LAMB2 LAMB4 LAMC1 LAMC2 LGALS1 LGALS3 LGALS7 LGALS9 LMAN1 LPA LRG1 LTBP1 LTBP2 LTBP4 LUM MGP MMP10 MMP14 MMP2 MMP23B MMP28 MMP8 MMP9 MMRN2 MUC1 NID1 NID2 NPNT OGN P3H1 P3H3 P4HA1 P4HA2 PCOLCE PLOD1 PLOD2 PLOD3 PLXDC2 PLXNB2 PODN PPBP PRELP PRG2 PRSS3 S100A10 S100A11 S100A13 S100A14 S100A16 S100A4 S100A6 S100A7 S100A8 S100A9 S100P SEMA3B SERPINA1 SERPINA12 SERPINA3 SERPINA4 SERPINA5 SERPINB1 SERPINB12 SERPINB3 SERPINB4 SERPINB6 SERPINB7 SERPINB8 SERPINB9 SERPINC1 SERPIND1 SERPINF1 SERPINF2 SERPING1 SERPINH1 SFTPB SFTPC SFTPD SPON1 SRPX SULF1 TGFBI TGM1 TGM2 TGM3 THBS2 TIMP3 TINAGL1 TNC TNXB VCAN VTN VWA1 VWA5A VWF
Column: jciinsight-7-156115-s058.xlsx-ECM-Unnamed_2
Caption: Supplemental data set 5

Genes (201): ACAA1 ACE ACP2 ACTN1 AHSG ALCAM ALPL ANO6 ANPEP APMAP APOB APOD AQP1 ASPH ATP1A1 ATP1B1 ATP1B3 ATP6AP1 ATP6V0A1 BCAM BSG BST1 BST2 C3 C4A C4BPA CALR CALU CANX CAPNS1 CD14 CD163 CD34 CD36 CD38 CD44 CD47 CD63 CD74 CDH13 CDSN CEACAM6 CEACAM8 CEMIP2 CERS2 CFH CLPTM1 CLU CP CPM CPQ CREG1 CRTAP CYBB DPP4 DPP7 DYNC2H1 EFNB1 EGFR EMC1 ENG ENO1 ENTPD1 EPDR1 ERMP1 F11R FAP FCGRT FLNA GAA GLG1 GOLIM4 GOLM2 GPI GPNMB GPRC5A HLA-A HLA-B HLA-C HLA-DPA1 HLA-DPB1 HLA-DQA1 HLA-DQB1 HLA-DRB1 HLA-DRB3 HLA-DRB4 HLA-DRB5 HLA-E HLA-F HNRNPK HP ICAM1 ICAM3 IFI30 IGF2R IKBIP ISLR ITGA1 ITGA2 ITGA2B ITGA3 ITGA5 ITGA6 ITGA8 ITGAL ITGAM ITGAV ITGAX ITGB1 ITGB2 ITGB5 ITGB6 ITPR1 ITPR3 LAMP1 LAMP2 LAMP3 LEMD2 LGALS3BP LMAN2 LNPEP LRP1 LRRC15 LTF M6PR MAN2A1 MCAM MFAP4 MFGE8 MIA3 MME MOXD1 MRC1 MRC2 MSR1 MXRA8 MYOF NCLN NCSTN NECTIN2 NPC1 NPTN NUP210 OLFML3 ORM1 PBXIP1 PDGFRB PECAM1 PIGS PLBD1 PLD3 PLP2 PNPLA6 PODXL PRF1 PROCR PTGFRN PTK7 PTPRC QSOX1 RAB5C RPN1 RPN2 RTN4 SCARB2 SEC22B SEL1L SGCD SLC2A1 SLC3A2 SLC44A2 SLC4A2 SORT1 SSR1 STAB1 STEAP4 STIM1 STS STT3A STT3B SUN1 SUN2 SUSD2 SYPL1 TACSTD2 TF TFRC THY1 TM9SF3 TMED4 TMED7 TMED9 TMEM245 TMEM63B TMX3 TOR1AIP1 UBA1 UGGT1 VASN VDAC1 YBX1
Column: jciinsight-7-156115-s058.xlsx-Cell_Surface-Unnamed_2
Caption: Supplemental data set 5

Genes (1146): A2M A2ML1 AAMDC ABCA3 ABCB7 ABCD3 ABHD14B ACAA1 ACAA2 ACAD8 ACADM ACADS ACADSB ACADVL ACAP1 ACAT1 ACAT2 ACE ACLY ACO2 ACOT9 ACP1 ACP5 ACSL1 ACSL5 ACSS2 ACTN4 ACTR1A ACTR2 ACTR3 ADAM10 ADD1 ADD3 ADH1B AEBP1 AFG3L2 AGER AGL AGR2 AGR3 AHNAK AIFM1 AK1 AK2 AK3 AKAP12 AKAP13 AKR1B1 AKR7A2 ALAD ALCAM ALDH16A1 ALDH18A1 ALDH1A1 ALDH1B1 ALDH2 ALDH3A2 ALDH3B1 ALDH4A1 ALDH5A1 ALDH6A1 ALDH7A1 ALDH9A1 ALDOA ALDOC ALOX5 ALOX5AP ALPL AMBP ANKFY1 ANP32E ANXA1 ANXA11 ANXA2 ANXA3 ANXA4 ANXA5 ANXA6 ANXA7 AOC3 AOX1 AP1B1 AP1G1 AP1S2 AP2A2 APCS APEX1 API5 APMAP APOB APOC3 APOE ARAP1 ARF6 ARFGAP2 ARG1 ARHGAP17 ARHGAP18 ARHGDIA ARHGDIB ARHGEF1 ARHGEF2 ARL3 ARL6IP5 ARL8B ARPC2 ARPC3 ARPC4 ARPC5 ARRB1 ASS1 ATAD3B ATL3 ATP12A ATP1A1 ATP1B1 ATP2B4 ATP5F1A ATP5F1B ATP5F1C ATP5ME ATP5MF ATP5MG ATP5MK ATP5PB ATP5PD ATP5PO ATP6V0A1 ATP6V0C ATP6V0D1 ATP6V1A ATP6V1B2 ATP6V1E1 ATP6V1F ATP6V1G1 ATXN2 AZGP1 AZU1 B2M BACC1 BAG6 BCAM BCAP31 BCKDHA BDH2 BLVRA BLVRB BPGM BPNT1 BRK1 BST2 BUB3 C1QC C1orf116 C1orf198 C4BPA CA1 CA3 CACNA1A CACYBP CALD1 CALM3 CAND1 CANX CAPG CAPN1 CAPN2 CAPNS1 CAPZA2 CAPZB CASP1 CASP14 CAST CAT CAV1 CAVIN1 CAVIN2 CBR1 CC2D1A CCAR2 CCT2 CCT3 CCT4 CCT5 CCT6A CCT7 CCT8 CD2AP CD36 CD47 CD63 CD74 CDC37 CDC42 CDH13 CDIPT CDK5 CDV3 CEACAM6 CEACAM8 CEMIP2 CERS2 CES1 CFL1 CHCHD3 CHD4 CHMP6 CHTOP CKAP4 CKB CLIC1 CLIC2 CLIC3 CLIC4 CLIC5 CLINT1 CLPB CLTB CLTC CLU CNDP2 CNN1 CNN2 CNN3 CNOT12 CNRIP1 COASY COL12A1 COL14A1 COL15A1 COL1A1 COL1A2 COL4A1 COL4A2 COL5A1 COL6A6 COLEC12 COMT COPA COPG2 COPS3 CORO1A CORO1B CORO7 COTL1 COX5A COX5B COX6C COX7A2 CPM CPNE3 CPPED1 CPT1A CREBRF CRKL CROCC CRTAP CRYL1 CRYZ CS CSE1L CTBP1 CTNNA1 CTNNB1 CTNNBL1 CTNND1 CTSG CTTN CUL3 CYB5A CYB5B CYB5R1 CYB5R3 CYBA CYBB CYBRD1 CYC1 CYCS CYFIP1 CYP27A1 CYP51A1 CYRIB DAD1 DARS1 DBI DBN1 DBNL DCD DCPS DCTN1 DCTN2 DCTN3 DCXR DDAH1 DDAH2 DDOST DDRGK1 DDX17 DDX23 DDX39B DDX46 DECR1 DEK DERA DES DHCR7 DHRS7 DHRS7B DHX15 DHX16 DHX9 DIABLO DLAT DLD DLG1 DLST DNAJB11 DNM1L DNM2 DNPEP DPM1 DPP4 DPP7 DPYSL2 DSC1 DSC3 DSG1 DSP DUSP23 DYNC1H1 DYNC2H1 ECH1 ECHDC1 ECHS1 ECI1 ECM1 EFHD2 EFTUD2 EGFR EHD1 EHD2 EHD4 EIF3E EIF3G EIF4A2 EIF4A3 ELANE ELAVL1 ELMO1 EMC7 EMD EML3 EML4 ENDOD1 ENO1 EPB41L1 EPB41L2 EPHX1 EPRS1 EPS15 EPS8L2 ERAP1 ERG28 ERGIC1 ERLIN2 ERMP1 ERP29 ESYT1 ESYT2 ETF1 ETFA ETFB EVPL EWSR1 EXOC1 EZR F11R F13A1 FABP4 FABP5 FASN FBLN2 FBN1 FBP1 FBP2 FDPS FERMT2 FERMT3 FH FHL1 FHOD1 FKBP10 FKBP11 FLII FLNB FLNC FLOT1 FLOT2 FN1 FSCN1 FTH1 FTL FUBP1 G6PD GAK GALK1 GANAB GART GCA GDI1 GFUS GGA2 GGH GIMAP4 GIPC1 GLG1 GLIPR2 GLO1 GLOD4 GLRX GLS GLUD1 GMFG GNAI1 GNAI2 GNAQ GNAS GNB1 GNG10 GNG5 GNPDA1 GOT2 GPD1 GPD1L GPD2 GPI GPRC5A GPX3 GRB2 GRHPR GRPEL1 GSK3B GSR GSTK1 GSTM3 GSTO1 GSTP1 GSTT1 GTF2I GTPBP1 H1-0 H1-10 H1-2 H1-5 H2AC21 H3-7 H4C1 HACD3 HADH HADHA HADHB HAGH HAL HBA1 HBB HBD HCFC1 HCLS1 HDLBP HEBP1 HECTD4 HGS HIBCH HINT1 HIP1 HK1 HK3 HLA-A HLA-B HLA-DPA1 HLA-DQA1 HLA-DQB1 HLA-DRA HLA-DRB1 HLA-DRB3 HLA-F HLA-G HMCN1 HMGB1 HMGB2 HMGN4 HNMT HNRNPA1 HNRNPA2B1 HNRNPA3 HNRNPC HNRNPD HNRNPF HNRNPH3 HNRNPK HNRNPL HNRNPM HNRNPR HNRNPU HNRNPUL1 HP1BP3 HPCAL1 HPGD HSD17B10 HSD17B11 HSD17B12 HSDL2 HSP90AA1 HSP90AB1 HSP90B1 HSPA12B HSPA2 HSPA5 HSPA8 HSPA9 HSPB6 HSPD1 HSPE1 HTRA2 HVCN1 IARS2 ICAM1 IDH1 IDH2 IDH3A IDH3B IFIT1 IFIT3 IKBIP ILF2 ILK IMMT IMPA1 INF2 INPP5K IQGAP1 IQGAP2 ISG15 ITGA1 ITGA3 ITGA6 ITGAM ITGAV ITGB1 ITGB2 ITGB6 ITIH1 IVD JUP KANK2 KANK3 KARS1 KATNAL2 KCTD12 KCTD14 KDSR KHDRBS1 KHSRP KIAA1328 KIF5B KLC4 KPNB1 KPRP KRT18 KTN1 LAMA3 LAMA5 LAMB2 LAMC1 LAMC2 LAMP3 LAMTOR1 LAMTOR4 LANCL1 LAP3 LASP1 LBP LBR LCP1 LDHA LDHB LEMD2 LGALS3BP LGALS7 LIMCH1 LIN7C LLGL2 LMAN2 LMCD1 LMNA LMNB2 LMO7 LMOD1 LNPEP LONP1 LPCAT1 LPCAT2 LPCAT3 LRBA LRPPRC LRRC47 LSS LTA4H LTBP1 LTF LUM LYN LYPLAL1 LYZ MACF1 MACROH2A1 MAGOH MAGT1 MAL2 MAN2B1 MANF MAOA MAOB MAP1B MAP1S MAPK1 MAPK3 MAT2A MAT2B MAVS MBNL1 MCAM MCCC1 MCCC2 MDH1 MDH2 ME2 MECP2 MGP MGST3 MMP14 MNDA MOXD1 MPDU1 MPO MPRIP MPST MRC2 MSN MT-ATP6 MT-CO2 MTAP MTARC2 MTCH2 MTG2 MTREX MVP MXRA7 MYADM MYH14 MYH9 MYL6 MYL9 MYLK MYO1B MYO1C MYO1D MYO1G MYO5C MZB1 NAPA NAPRT NAPSA NAXD NCBP1 NCEH1 NCKAP1 NCLN NCSTN NDRG1 NDUFA12 NDUFB4 NDUFS1 NDUFS3 NDUFV2 NECTIN2 NEK7 NFIB NHERF1 NHERF2 NIBAN2 NID1 NIF3L1 NIPSNAP1 NIPSNAP2 NIT1 NIT2 NME3 NNT NONO NOP56 NOP58 NPEPPS NPNT NSFL1C NUCLEOLIN NUMA1 NUP160 NUP205 NXN OAS2 OAS3 OCIAD1 OGDH OGFR OGN OSTF1 P3H3 P3H4 PA2G4 PACSIN2 PAFAH1B2 PAFAH1B3 PAK2 PALLD PALM2AKAP2 PAPSS2 PARK7 PARP1 PARVA PAXX PCBD1 PCBP1 PCBP2 PCCA PCCB PCK2 PCMT1 PCOLCE PCYOX1 PDCD10 PDCD4 PDCD6 PDCD6IP PDHA1 PDHB PDIA3 PDIA4 PDIA6 PDLIM1 PDLIM2 PDLIM7 PDXK PEA15 PECAM1 PFKL PFKM PFN1 PFN2 PGD PGK1 PGM1 PGM2 PGM5 PGRMC1 PGRMC2 PHB1 PHB2 PIP PIP4K2A PKN2 PLEC PLG PLIN3 PLOD1 PLP2 PLS3 PLXDC2 PML PNP PNPLA6 PNPO PODXL POLD1 POLR2B PON2 POR PPA1 PPIA PPIC PPL PPP1CA PPP1CB PPP1R12A PPP2R1A PPP2R5A PPP6C PPT1 PRDX1 PRDX2 PRDX3 PRDX4 PRDX5 PRDX6 PRF1 PRG2 PRKAA1 PRKAR1A PRKAR2A PRKCD PRKDC PRKG1 PRPF8 PRPSAP2 PSMA1 PSMA2 PSMA3 PSMA4 PSMA5 PSMA6 PSMA7 PSMB1 PSMB3 PSMB4 PSMB8 PSMB9 PSMC4 PSMD1 PSMD11 PSMD13 PSMD2 PSMD3 PSMD5 PSMD7 PSME1 PSME2 PTBP1 PTGFRN PTGIS PTPN1 PTPN12 PTPRC PURA PXMP4 PYCARD PYGB QDPR QKI QNG1 RAB10 RAB11B RAB14 RAB21 RAB23 RAB27A RAB35 RAB5A RAB5B RAB5C RAB7A RAB8A RAB8B RABGGTA RAC1 RAC2 RAD23A RAD50 RALA RALGAPA2 RALY RAN RANBP3 RANGAP1 RASIP1 RBBP4 RBM14 RBM3 RBM39 RBM8A RBMX RBP4 RCN3 RDH11 RDH14 RDX RECQL RELA RHOA RHOG RMDN3 RNF213 RNH1 RO60 RP2 RPL13A RPL38 RPL4 RPL9 RPN2 RPRD1B RPS3 RPS6KA3 RRAS RRAS2 RSU1 RTN4 RUVBL1 RUVBL2 S100A10 S100A11 S100A16 S100A4 S100A6 S100A7 SAA4 SACM1L SAMHD1 SAMM50 SARNP SART1 SART3 SBDS SBSN SCAMP2 SCCPDH SCEL SCFD1 SCP2 SCPEP1 SDHA SDHB SDR16C5 SEC11C SEC22B SEC23B SELENBP1 SEPTIN10 SEPTIN9 SERPINB1 SERPINB12 SERPINB6 SERPINB9 SERPINH1 SF3B1 SF3B3 SFPQ SFTPB SFTPC SFXN1 SFXN3 SH3BGRL3 SH3GLB1 SH3KBP1 SHC1 SKP1 SLC25A1 SLC25A11 SLC25A20 SLC25A24 SLC25A3 SLC25A5 SLC27A3 SLC2A1 SLC34A2 SLC44A2 SLC4A1 SLC75A1 SLFN5 SMC1A SNAP23 SNRNP200 SNRPA SNRPA1 SNRPD3 SNTB1 SNX1 SNX2 SNX27 SNX3 SNX5 SNX9 SOD2 SORBS3 SORD SPATA7 SPCS1 SPCS2 SPCS3 SPG21 SPON1 SPR SPTAN1 SPTBN1 SPTBN2 SQOR SRI SRP14 SRSF1 SRSF3 SRSF7 SSB SSBP1 SSH3 STAT3 STING1 STIP1 STOM STS STX11 STX12 STX4 STX7 STXBP1 SUB1 SUCLA2 SUCLG1 SUCLG2 SUMF2 SUPT16H SURF4 SUSD2 SYNGR2 SYPL1 TAGLN TAGLN2 TALDO1 TAP2 TAPBP TARDBP TBCA TBXAS1 TCIRG1 TCP1 TECR TES TFRC TGFBI TGM1 TGM2 TGM3 THEM6 THUMPD1 THY1 TINAGL1 TJP1 TJP2 TKFC TKT TLN1 TM7SF2 TMED10 TMED9 TMEM109 TMEM205 TMEM245 TMEM33 TMEM63B TMOD3 TMPO TMSB4X TMT1A TMX1 TNC TNS1 TOMM70 TOR1AIP1 TPI1 TPM3 TPM4 TPP2 TPPP TPPP3 TRA2B TRAM1 TRAP1 TRIM23 TRIM25 TRIM4 TRIM56 TRIOBP TSPO TST TSTD1 TUBA4A TUBB TUBB4B TUBB6 TUFM TWF2 TXNDC5 UBA1 UBA7 UBE2I UBE2M UBE2V1 UBR4 UBTF UBXN1 UCHL5 UFSP2 UGGT1 UGP2 UNC45A UQCRB UQCRC1 UQCRC2 UQCRFS1 UQCRQ USP14 USP31 USP9X UTRN VAMP3 VAMP8 VAPA VASP VAT1 VCAN VCL VCP VDAC1 VDAC2 VDAC3 VIM VPS26A VPS26B VPS35 VPS4B VTN VWF WARS1 WDR13 WFS1 WNK1 XPO1 XPOT XRCC5 XRCC6 XRN2 YBX3 YWHAB YWHAE YWHAG YWHAH YWHAZ ZNF268
Column: jciinsight-7-156115-s057.xlsx-All_Proteins-Unnamed_2
Caption: Supplemental data set 4

Genes (77): A2M A2ML1 ADAM10 AEBP1 AMBP ANXA1 ANXA11 ANXA2 ANXA3 ANXA4 ANXA5 ANXA6 ANXA7 C1QC COL12A1 COL14A1 COL15A1 COL1A1 COL1A2 COL4A1 COL4A2 COL5A1 COL6A6 COLEC12 CTSG ECM1 ELANE F13A1 FBLN2 FBN1 FBP1 FN1 HCFC1 HMCN1 ITIH1 LAMA3 LAMA5 LAMB2 LAMC1 LAMC2 LGALS7 LTBP1 LUM MGP MMP14 NID1 NPNT OGN P3H3 PCOLCE PLG PLOD1 PLXDC2 PRG2 S100A10 S100A11 S100A16 S100A4 S100A6 S100A7 SERPINB1 SERPINB12 SERPINB6 SERPINB9 SERPINH1 SFTPB SFTPC SPON1 TGFBI TGM1 TGM2 TGM3 TINAGL1 TNC VCAN VTN VWF
Column: jciinsight-7-156115-s057.xlsx-ECM_Protiens-Unnamed_2
Caption: Supplemental data set 4

Genes (139): ACAA1 ACE ACTN4 ALCAM ALPL AOC3 APMAP APOB ATP1A1 ATP1B1 ATP6V0A1 BCAM BST2 C4BPA CANX CAPNS1 CCT4 CD36 CD47 CD63 CD74 CDH13 CEACAM6 CEACAM8 CEMIP2 CERS2 CES1 CLTC CLU CPM CRTAP CYBB DPP4 DPP7 DYNC2H1 EGFR ENO1 ERAP1 ERMP1 F11R FKBP10 GLG1 GPI GPRC5A HLA-A HLA-B HLA-DPA1 HLA-DQA1 HLA-DQB1 HLA-DRB1 HLA-DRB3 HLA-F HNRNPK HNRNPU HSP90AA1 HSP90AB1 HSP90B1 HSPA8 HSPD1 ICAM1 IDH2 IKBIP ITGA1 ITGA3 ITGA6 ITGAM ITGAV ITGB1 ITGB2 ITGB6 LAMP3 LEMD2 LGALS3BP LMAN2 LMNA LNPEP LTF MAN2B1 MCAM MOXD1 MPO MRC2 MYH9 NCEH1 NCLN NCSTN NECTIN2 NOP56 P3H4 PA2G4 PCBP2 PCYOX1 PECAM1 PFN1 PHB2 PLP2 PNPLA6 PODXL PON2 PPT1 PRF1 PTBP1 PTGFRN PTPRC RAB5C RALY RCN3 RPL9 RPN2 RTN4 SEC22B SLC2A1 SLC44A2 SQOR SRSF3 STS SUSD2 SYPL1 TAGLN2 TFRC THY1 TMED9 TMEM245 TMEM63B TOR1AIP1 TPI1 TRAP1 TUBA4A TUBB TUBB4B TUBB6 UBA1 UGGT1 UQCRC2 VDAC1 VDAC2 VIM WDR13 XRCC6
Column: jciinsight-7-156115-s057.xlsx-Surface_Proteins-Unnamed_2
Caption: Supplemental data set 4

Paper: PMC9462507
